Gene lists read by software from the paper's tables and supplementary files (Rummagene). Names were converted to human gene symbols, whatever the organism studied; row order is not kept.

Genes (60): HSP90AB1 MRPL2 TRAM2 CNPY3 PTK7 BICRAL XPO5 SACK1B MRPS10 POLR1C RPL7L1 YIPF3 FBXO9 TMEM63B LRRC1 CD2AP DST NFKBIE PEX39 RUNX2 SLC29A1 DLK2 RRP36 UBR2 GCLC GTPBP2 POLH EFHC1 CDC5L MAD2L1BP MRPS18A ABCC10 CILK1 TRERF1 PPP2R5D KLHDC3 TNFRSF21 ZNF318 PEX6 MMUT KLC4 TINAG TBCC CUL9 AARS2 PAQR8 CUL7 MCM3 TMEM14A MEA1 ENPP4 SLC35B2 MRPL14 TJAP1 DNPH1 ELOVL5 SUPT3H CENPQ VEGFA SRF
Column: ADVS-12-2501734-s002.pdf-68-ENSG00000112599

Genes (58): B3GAT2 NT5E IRAK1BP1 BAG2 SNX14 SMAP1 IBTK BCKDHB TPBG SMIM8 PHF3 KHDC1 FAM135A SYNCRIP CEP162 RNGTT DOP1A ME1 EEF1A1 SENP6 RWDD2A SDHAF4 PRIM2 MRAP2 TTK PGM3 RIPPLY2 MYO6 RARS2 LMBRD1 PRSS35 CDC50A TENT5A COX7A2 PHIP SH3BGRL2 ZNF292 C6orf163 ORC3 CYB5R4 GJB7 ELOVL4 CD109 MTO1 COL12A1 FKBP1C OGFRL1 SLC17A5 RAB23 HMGN3 ZNF451 CGAS RIMS1 AKIRIN2 SLC35A1 UBE3D PTP4A1 LCA5
Column: ADVS-12-2501734-s002.pdf-69-ENSG00000168116

Genes (61): REV3L CD164 PNISR FIG4 POPDC3 RTN4IP1 GPR63 SRSF12 CDC40 ARMC2 ASCC3 SMPD2 USP45 HACE1 MAP3K7 BEND3 FUT9 FAM229B UFL1 MANEA ZBTB24 UBE2J1 TRAF3IP2 MDN1 PREP FOXO3 COQ3 AMD1 FYN FAXC NDUFAF4 LYRM2 QRSL1 CASP8AP2 NT5DC1 ATG5 CCNC CEP57L1 MMS22L FBXL4 RRAGD WASF1 SNX3 PM20D2 MTRES1 HDAC2 SESN1 AK9 MICAL1 PDSS2 TUBE1 SEC63 AFG1L SLC60A2 GTF3C6 SOBP ANKRD6 CDK19 TSPYL4 RPF2 OSTM1
Column: ADVS-12-2501734-s002.pdf-70-ENSG00000146278

Genes (63): REPS1 RWDD1 KPNA5 ASF1A SGK1 IFNGR1 MTFR2 GJA1 MCM9 LAMA2 ARFGEF3 AHI1 TNFAIP3 HEBP2 ENPP1 MAP3K5 HINT3 HBS1L CEP85L NHSL1 BCLAF1 HECA VNN1 TRMT11 SLC18B1 PEX7 FAM184A CENPW RNF146 HSF2 L3MBTL3 ZUP1 RNF217 VTA1 HDDC2 PERP ECHDC1 ALDH8A1 AKAP7 MED23 TBC1D32 EPB41L2 RPS12 MAP7 GOPC PTPRK RSPH4A ABRACL CCDC28A SERINC1 MAN1A1 TSPYL1 NCOA7 ARHGAP18 STX7 CITED2 TBPL1 SMPDL3A DCBLD1 TPD52L1 NUS1 MYB CCN2
Column: ADVS-12-2501734-s002.pdf-71-ENSG00000111817

Genes (57): STX11 ARID1B PCMT1 AIG1 TMEM242 FUCA2 SERAC1 SYNE1 LTV1 PHACTR2 SASH1 PPIL4 ULBP1 SAMD5 HIVEP2 AKAP12 TFB1M PEX3 SYNJ2 GINM1 TMEM181 SYTL3 EPM2A DCPH1 LATS1 RAB32 SF3B5 WTAP KATNA1 UST RMND1 ULBP3 TIAM2 ADAT2 FBXO30 ZBTB2 UTRN ZDHHC14 SHPRH RSPH3 LRP11 MTRF1L FBXO5 STXBP5 SNX9 CNKSR3 EZR SCAF8 RGS17 NUP43 ULBP2 GTF2H5 MTHFD1L TULP4 DYNLT1 PLEKHG1 TAB2
Column: ADVS-12-2501734-s002.pdf-72-ENSG00000112414

Genes (56): EIF3B WDR27 PDCD2 MRPL18 AGPAT4 INTS1 AFDN GET4 TBP FAM120B PHF10 AMZ1 PSMG3 FOXK1 LFNG ERMARD QKI TNRC18 TCP1 NUDT1 TMEM184A SDK1 RBAK MAFK ELFN1 MICALL2 CHLSN MRM2 RNASET2 SUN1 IQCE ZFAND2A GPR146 AP5Z1 PSMB1 RAMACL MAD1L1 CEP43 MPC1 C6orf120 DNAAF5 CHST12 PRKAR1B ADAP1 SFT2D1 COX19 MAP3K4 PDGFA WIPI2 IGF2R SNX8 BRAT1 GNA12 FBXL18 SLC29A4 TTYH3
Column: ADVS-12-2501734-s002.pdf-73-ENSG00000120437

Genes (57): ICA1 TMEM106B COXFA4 ZDHHC4 RNF216 EIF2AK1 CDCA7L HDAC9 C1GALT1 BZW2 IGF2BP3 CCZ1B NUP42 VWDE RPA3 FAM221A INTS15 FSCN1 MALSU1 CRPPA SP4 TRA2A ETV1 PALS2 POLR1F UMAD1 ANKMY2 IL6 CCDC126 RAC1 ZNF316 GSDME RAPGEF5 ZNF12 ARL4A ZNF853 CCZ1 ITGB8 GLCCI1 AIMP2 DAGLB PHF14 STEAP1B MIOS SNX13 FAM220A AHR TOMM7 HYCC1 DNAH11 CYTH3 USP42 STK31 KLHL7 TSPAN13 KDELR2 PMS2
Column: ADVS-12-2501734-s002.pdf-74-ENSG00000075624

Genes (49): PLEKHA8 FKBP9 BBS9 SKAP2 SUGCT AVL9 ZNRF2 CREB5 MATCAP2 HOXA6 HOXA7 FKBP14 HOXA5 CDK13 LSM5 RALA HOXA1 STARD3NL ANLN HOXA3 VPS41 SCRN1 HNRNPA2B1 NOD1 RP9 EEPD1 DPY19L1 TAX1BP1 YAE1 HERPUD2 CYCS MTURN JAZF1 NT5C3A SEPTIN7 HIBADH KBTBD2 HOXA9 SNX10 NFE2L3 HOXA10 HOXA4 TBX20 CBX3 BMPER SPMIP4 GGCT GARS1 MPLKIP
Column: ADVS-12-2501734-s002.pdf-75-ENSG00000070882

Genes (55): ZNF138 MRPL32 BLVRA UBE2D4 SEC61G CHCHD2 ERV3-1 TNS3 POLM VKORC1L1 ZNF716 ASL CCM2 YKT6 CCT6A DDX56 ZNF273 VOPP1 HUS1 EGFR TMED4 IGFBP1 NUDCD3 C7orf25 PSPH ZNF713 FASTKD4 ZMIZ2 ZNF107 ZNF92 ZNF680 MRPS24 H2AZ2 UPP1 STK17A MRPS17 COA1 PURB GLI3 ZNF736 POLD2 GUSB DBNL LANCL2 COBL OGDH FIGNL1 SUMF2 PPIA URGCP PHKG1 PSMA2 NIPSNAP2 GRB10 ZNF727
Column: ADVS-12-2501734-s002.pdf-76-ENSG00000122641

Genes (36): HSPB1 LIMK1 MDH2 VPS37D STYXL1 TBL2 SRRM3 CLDN4 NSUN5 DNAJC30 BAZ1B TMEM248 RHBDD2 SBDS GTF2IRD2 POR YWHAG STX1A GTF2IRD1 SSC4D RFC2 KCTD7 HIP1 RABGEF1 BUD23 POM121 EIF4H CLIP2 BCL7B GTF2IRD2B TPST1 ABHD11 TYW1 LAT2 TMEM120A METTL27
Column: ADVS-12-2501734-s002.pdf-77-ENSG00000241258

Genes (60): GNG11 RBM48 PEG10 DBF4 CROT GTPBP10 ABCB1 SGCE SAMD9 PCLO AKAP9 ASNS GSAP PEX1 SEM1 PPP1R9A DMTF1 CYP51A1 PON2 BRI3 VPS50 STEAP2 PHTF2 TMEM60 CASD1 CACNA2D1 GATAD1 LMTK2 KRIT1 PTPN12 MTERF1 SRI DTX2 CCDC146 TMEM243 SLC25A40 RSBN1L GNGT1 ELAPOR2 SEMA3D BET1 POMZP3 GNAI1 RUNDC3B FZD1 TECPR1 FAM133B CFAP69 STEAP1 SLC25A13 SDHAF3 CLDN12 ADAM22 SEMA3C TFPI2 CDK14 BAIAP2L1 ANKIB1 CDK6 SEMA3A
Column: ADVS-12-2501734-s002.pdf-78-ENSG00000188372

Genes (56): ZCWPW1 GPC2 MCM7 ZNF3 TRIM56 MUC12 ZNF655 CPSF4 FBXO24 ZNF789 ARPC1B UFSP1 AP1S1 SRRT ATP5MF ZSCAN21 ACHE ARPC1A GIGYF1 TRRAP NYAP1 ZBED8L PTCD1 MBLAC1 PCOLCE LAMTOR4 BUD31 PPP1R35 SLC12A9 PILRB ZSCAN25 TRIM4 TRIP6 PLOD3 TRAPPC14 ZKSCAN5 SMURF1 ZNF394 POP7 ZKSCAN1 PDAP1 GNB2 LRCH4 TSC22D4 COPS6 EPHB4 AGFG2 VGF MYH16 TFR2 MEPCE CNPY4 SERPINE1 TAF6 AP4M1 MOSPD3
Column: ADVS-12-2501734-s002.pdf-79-ENSG00000272782

Genes (58): IMMP2L RINT1 PRKRIP1 CBLL1 LSM8 NAMPT CUX1 TES FIS1 IFRD1 SMIM30 CAV2 COG5 CAPZA2 ZNF277 SRPK2 SLC26A4 ORC5 SAMTOR DUS4L KMT2E ALKBH4 ARMC10 MET ING3 FAM185A THAP5 CAV1 MDFIC CCDC71L DOCK4 DNAJB9 CDHR3 LRWD1 FBXL13 ORAI2 PNPLA8 ST7 IFT22 BCAP29 CLDN15 NAPEPLD DLD ATXN7L1 PSMC2 SH2B2 DNAJC2 PMPCB POLR2J PUS7 TMEM168 COL26A1 LSMEM1 PRKAR2B TSPAN12 HBP1 LAMB1 SYPL1
Column: ADVS-12-2501734-s002.pdf-80-ENSG00000106400

Genes (51): SND1 CREB3L2 MTPN AKR1B1 GPR37 LRGUK EXOC4 GCC1 ZNF800 CNOT4 CALU RBM28 TNPO3 UBE2H SMO IMPDH1 AGBL3 ARF5 AASS WDR91 METTL2B CALD1 CPA4 WASL TMEM209 IRF5 NDUFA5 KLHDC10 NUP205 MKLN1 KCP AHCYL2 ZC3HC1 CHCHD3 CYREN CADPS2 COPG2 BPGM CCDC136 ATP6V1F NRF1 STRIP2 STMP1 SLC35B4 CEP41 SMKR1 TSPAN33 POT1 PODXL HILPDA TMEM140
Column: ADVS-12-2501734-s002.pdf-81-ENSG00000196937

Genes (50): SSBP1 PDIA4 ATP6V0E2 LUC7L2 ATP6V0A4 ZYX MRPS33 ZNF786 IFT56 CASP2 GSTK1 NDUFB2 ZC3HAV1 ZNF862 EZH2 TMEM178B ZC3HAV1L KDM7A TCAF2 ZNF398 DENND2A TPK1 TCAF1 ZNF212 OR2A7 TBXAS1 ZNF425 RAB19 SLC37A3 AGK ZNF746 ACTR3C ZNF783 EPHA1 TAS2R5 MKRN1 FMC1 ARHGEF5 UBN2 KIAA1549 ZNF777 ADCK2 DENND11 CUL1 PARP12 ZNF282 HIPK2 ARHGEF35 BRAF KRABD3
Column: ADVS-12-2501734-s002.pdf-82-ENSG00000122779

Genes (49): PAXIP1 TMUB1 NOM1 CD99 FASTK ZNF775 AGAP3 CHPF2 ARSD RBM33 GTPBP6 SLC4A2 PRKX DHRSX NUB1 ASMTL ACTR3B PLCXD1 STS GALNT11 DNAJB6 ABCF2 ASIC3 XRCC2 PTPRN2 INSIG1 MNX1 TBL1X ESYT2 PRKAG2 SHH RHEB PUDP NCAPG2 PPP2R3B CDK5 AKAP17A ZBED1 ABCB8 SLC25A6 DYNC2I1 NOS3 UBE3C LMBR1 RNF32 SMARCD3 WWC3 KMT2C REPIN1
Column: ADVS-12-2501734-s002.pdf-83-ENSG00000127399

Genes (60): PHEX SAT1 CTPS2 PDK3 POLA1 PIR CXorf38 RPS6KA3 TMSB4X PRDX4 GEMIN8 OFD1 SH3KBP1 YY2 AP1S2 TMEM47 LANCL3 RBBP7 PDHA1 NHS TCEANC TXLNG DMD PHKA2 TRAPPC2 FANCB DYNLT3 BCOR CYBB EIF2S3 ACOT9 ZFX RAB9A PIGA MBTPS2 USP9X CA5B TAB3 EIF1AX SRPX MED14 BCLAF3 SYAP1 MAP3K15 RPGR SCML1 SMS ATP6AP2 PRPS2 KLHL15 APOO GK SCML2 PRRG1 MOSPD2 XK ZRSR2 MID1IP1 MSL3 CDKL5
Column: ADVS-12-2501734-s002.pdf-84-ENSG00000004961

Genes (55): WDR13 USP11 CHST7 UBA1 PRICKLE3 OTUD5 SHROOM4 PLP2 TIMP1 CDK16 RBM3 SUV39H1 KCND1 CCNB3 NDUFB11 ARAF PRAF2 SYP ZNF674 FUNDC1 WAS KRABD4 PCSK1N TFE3 TBC1D25 ZNF41 CLCN5 TIMM17B ZNF182 CASK KDM6A MAOA UXT SLC9A7 PORCN FAM156B RBM10 GPKOW RP2 PQBP1 MAGED1 GRIPAP1 FTSJ1 CFP SLC35A2 WDR45 CCDC22 ELK1 CCDC120 PPP1R3F ZNF81 HDAC6 JADE3 EBP PIM2
Column: ADVS-12-2501734-s002.pdf-85-ENSG00000215301

Genes (60): KLF8 ZC4H2 EFNB1 PHF8 FGD1 VCF2 NLGN3 LAS1L WNK3 FOXO4 PDZD11 RPS4X KDM5C OPHN1 CHIC1 SPIN3 SMC1A PHKA1 ITGB1BP2 FAM120C HDAC8 NBDY ARHGEF9 DLG3 EDA TAF1 PIN4 RIBC1 MAGED2 HSD17B10 GPR173 OGT MTMR8 SPIN4 USP51 UBQLN2 PJA1 NONO GCNA KIF4A APEX2 ZC3H12B RRAGB TSR2 MED12 ERCC6L AMER1 MSN YIPF6 ZMYM3 SNX12 TSPYL2 IGBP1 KANTR HUWE1 IQSEC2 ZXDA SPIN2B GNL3L ZXDB
Column: ADVS-12-2501734-s002.pdf-86-ENSG00000182646

Genes (58): ABCB7 TBC1D8B ARMCX3 BRWD3 ATRX TSC22D3 BEX3 NAP1L3 ZCCHC18 GPRASP2 RBM41 RPL36A SYTL4 GPRASP3 TIMM8A FRMPD3 TCEAL1 TRMT2B MAGT1 PRPS1 DIAPH2 HDX SLC16A2 FAM199X CHM RLIM ZNF711 TAF9B GLA UPRT GPRASP1 PGK1 RAB9B TCEAL9 COX7B CENPI RADX ZDHHC15 HMGN5 ARMCX6 PBDC1 APOOL TSPAN6 BEX5 MORF4L2 MORC4 ATP7A TCEAL4 TCEAL3 HNRNPH2 TCEAL8 MAGEE1 RPS6KA6 ARMCX5 CSTF2 SH3BGRL BEX2 TMSB15B
Column: ADVS-12-2501734-s002.pdf-87-ENSG00000230590

Genes (61): XIAP HPRT1 ZDHHC9 WDR44 IL13RA2 AMMECR1 C1GALT1C1 ATG4A CUL4B ALG13 ZNF280C ACSL4 SLC25A43 NDUFA1 RBMX2 LONRF3 PLS3 AIFM1 PSMD10 PGRMC1 RTL8B NKRF SMARCA1 RNF113A VSIG1 COL4A5 AMOT LAMP2 KLHL13 IL13RA1 UBE2A MCTS1 ELF4 UPF3B BCORL1 NXT2 THOC2 PHF6 SEPTIN6 RAP2C STAG2 MOSPD1 GPC4 RTL8A STK26 LRCH2 RPL39 UTP14A TMEM164 ENOX2 PABIR3 RTL8C PABIR2 SLC25A5 NKAP APLN SLC25A14 OCRL STEEP1 DOCK11 ZBTB33
Column: ADVS-12-2501734-s002.pdf-88-ENSG00000080561

Genes (58): EMD NSDHL EOLA1 MAMLD1 TMEM187 RBMX FAM3A SLC9A6 LDOC1 FMR1 TAFAZZIN PLXNB3 IRAK1 FLNA ABCD1 NAA10 ATP6AP1 ZNF275 ZNF185 VMA21 HAUS7 LAGE3 FHL1 FAM50A L1CAM CETN2 UBL4A HTATSF1 IDH3G IDS G6PD DUSP9 INTS6L ZFP92 SLITRK4 GDI1 PLXNA3 MAP7D3 SLC6A8 ZNF449 BCAP31 PDZD4 MTM1 EOLA2 SSR4 TREX2 CD99L2 SLC10A3 MTMR1 DNASE1L1 RPL10 HMGB3 ARHGAP4 HCFC1 ATP11C MMGT1 MECP2 MAGEA12
Column: ADVS-12-2501734-s002.pdf-89-ENSG00000186376

Genes (51): C8orf48 RP1L1 BRCC3 AGPAT5 FUNDC2 DKC1 VAMP7 ZDHHC2 ERI1 CTSB MTCP1 PPP1R3B PSD3 TNKS TUSC3 ERICH1 TDRP SH2D4A FBXO25 XPO7 INTS10 TMLHE MSRA VBP1 CNOT7 LONRF1 KBTBD11 FDFT1 F8 MFHAS1 FAM86B1 MTMR9 MPP1 ASAH1 MSR1 NEIL2 ZNF596 ARHGEF10 CLN8 SPRY3 DLC1 SLC7A2 ATP6V1B2 PINX1 RAB39B NAT1 PCM1 CSGALNACT1 SOX7 MCPH1 VPS37A
Column: ADVS-12-2501734-s002.pdf-90-ENSG00000224882

Genes (58): RBPMS BNIP3L UBXN8 NRG1 FZD3 TNFRSF10B CCDC25 PPP3CC PPP2R2A KCTD9 ESCO2 POFUT3 SCARA3 HMBOX1 TRIM35 PPP2CB PURG PDLIM2 STC1 EXTL3 GTF2E2 FHIP2B SLC25A37 KIF13B ELP3 TNFRSF10A GSR PBK REEP4 PTK2B POLR3D SLC39A14 TNFRSF10C DOCK5 NKX3-1 TTI2 WRN GNRH1 ENTPD4 DCTN6 TNFRSF10D DPYSL2 CCAR2 FBXO16 SORBS3 LEPROTL1 CLU BIN3 SARAF C8orf58 CHMP7 RHOBTB2 BMP1 CDCA2 R3HCC1 INTS9 ZNF395 LOXL2
Column: ADVS-12-2501734-s002.pdf-91-ENSG00000158856

Genes (63): ERLIN2 GOLGA7 SPIDR UBXN2B SLC20A2 THAP1 RNF122 POMK EIF4EBP1 UBE2V2 TACC1 TGS1 AP3M2 GINS4 RAB11FIP1 RPS20 IKBKB CHD7 HGSNAT NSD3 LYN BRF2 ADGRA2 CEBPD BPNT2 NSMAF MRPL15 PLPBP POLB ZNF703 PLAG1 TMEM68 ADAM9 SDCBP PLAT TM2D2 LSM1 BAG4 ANK1 HOOK3 FGFR1 CHCHD7 VDAC3 PRKDC ADAM32 DDHD2 SMIM19 ASH2L FNTA RAB2A RB1CC1 LYPLA1 KAT6A PLPP5 GPAT4 RGS20 PLEKHA2 RNF170 PCMTD1 LETM2 MCM4 TCEA1 ATP6V1H
Column: ADVS-12-2501734-s002.pdf-92-ENSG00000198042

Genes (55): VXN MYBL1 STAU2 UBE2W NCOA2 MMP16 IMPA1 RMDN1 CA13 ZFAND1 RDH10 FABP5 GDAP1 C8orf34 RPL7 LACTB2 RIPK2 ADHFE1 ARMC1 E2F5 CHMP4C RRS1 LRRCC1 RBIS HNF4G PDE7A GGH TPD52 SNX16 ZNF704 MCMDC2 PEX2 XKR9 YTHDF3 CA2 CPNE3 ZC2HC1A VCPIP1 ZFHX4 MTFR1 ELOC CSPP1 TMEM70 WWP1 ZBTB10 TRAM1 IL7 MRPS28 COPS5 TERF1 PAG1 SLC10A5 ARFGEF1 PKIA SGK3
Column: ADVS-12-2501734-s002.pdf-93-ENSG00000198363

Genes (57): CFAP418 POLR2K ATP6V1C1 LRP12 POP1 GEM ANKRD46 RBM12B NDUFAF6 COX6C CPQ SDC2 RAD54B MTDH MTERF3 VPS13B PIP4P2 TMEM67 DCAF13 OSR2 RIDA PTDSS1 RIMS2 SLC25A32 CIBAR1 PLEKHF2 TMEM64 TRIQK PABPC1 OTUD6B DECR1 PDP1 RPL30 UBR5 LRRC69 INTS8 VIRMA FBXO43 YWHAZ AZIN1 SPAG1 NIPAL2 RNF19A ZFPM2 RRM2B ZNF706 KLF10 TP53INP1 LAPTM4B NBN STK3 MATN2 UQCRB DPY19L4 FZD6 ESRP1 CCNE2
Column: ADVS-12-2501734-s002.pdf-94-ENSG00000164823

Genes (54): NDUFB9 SAMD12 UTP23 NSMCE2 ZHX1-C8orf76 MRPL13 NUDCD1 C8orf76 DSCC1 KHDRBS3 EMC2 MYC MTBP TATDN1 ENY2 TRAPPC9 OXR1 SYBU TRPS1 MAL2 LRATD2 RAD21 EXT1 TYW2 WASHC5 EIF3E TMEM74 TBC1D31 EIF3H ZHX1 DEPTOR NDRG1 SQLE TRIB1 RNF139 ST3GAL1 CYRIB DERL1 PHF20L1 ZHX2 EFR3A TMEM65 TAF2 FAM91A1 ZFAT MTSS1 NTAQ1 SACK1A EBAG9 ATAD2 ASAP1 DNAAF11 MED30 FBXO32
Column: ADVS-12-2501734-s002.pdf-95-ENSG00000251003

Genes (52): ZNF707 PLEC ZFP41 GPAA1 CYC1 SCRIB NRBP2 RHPN1 PTP4A3 SACK1H FBXL6 NAPRT WDR97 MAFA SLC45A4 ZC3H3 PYCR3 EXOSC4 MROH1 ADCK5 LY6K TSNARE1 PUF60 PTK2 TOP1MT AGO2 ZNF696 PSCA SHARPIN MAF1 EEF1D ADGRB1 MROH6 HSF1 PARP10 SLC52A2 OPLAH IQANK1 HGH1 LY6E DGAT1 GFUS GLI4 GRINA LYNX1 JRK TIGD5 ARC GSDMD ZNF623 THEM6 DENND3
Column: ADVS-12-2501734-s002.pdf-96-ENSG00000104472

Genes (63): KDM4C LRRC14 ZDHHC21 ACER2 ZNF250 GLIS3 ARHGAP39 PLIN2 COMMD5 MLLT3 PUM3 KIFC2 DENND4C JAK2 ZFTRAF1 SNAPC3 KANK1 ZNF251 RPS6 RANBP6 BRD10 RCL1 SLC33A2 RFX3 ZNF16 ZNG1A PLGRKT CNTLN TONSL NFIB DMAC1 UHRF2 RRAGA ZNF7 LRRC24 AK3 RIC1 HAUS6 SLC39A4 ZNF34 PLPP6 FOXD4 MPDZ TTC39B SMARCA2 CDC37L1 RPL8 DOCK8 FOCAD VLDLR ZNF517 PSIP1 KLHL9 ERMP1 FOXH1 C8orf82 CCDC171 LURAP1L RECQL4 C8orf33 WASHC1 VPS28 PPP1R16A
Column: ADVS-12-2501734-s002.pdf-97-ENSG00000071894

Genes (57): ENHO MTAP ATOSB DNAJA1 APTX MYORG B4GALT1 SMU1 TLN1 RIGI DCTN3 BAG1 FANCG UNC13B UBAP2 UBAP1 KIF24 DMRTA1 PIGO TUSC1 RUSC2 STOML2 TPM2 TESK1 CDKN2B VCP ARHGEF39 C9orf72 CCDC107 CDKN2A CREB3 NFX1 ACO1 FAM219A GALT IFT74 SIGMAR1 NDUFB6 DNAI1 UBE2R2 MOB3B TOPORS TZMP1 DCAF12 ANKRD18B NOL6 CAAP1 RGP1 CHMP5 GBA2 PLAA LOC730098 NUDT2 MSMP RPP25L DNAJB5 IL11RA
Column: ADVS-12-2501734-s002.pdf-98-ENSG00000171889

Genes (58): VPS13A UBQLN1 RASEF TUT7 IARS1 NINJ1 SMC5 ISCA1 DAPK1 SECISBP2 FAM120A AGTPBP1 NOL8 CENPP TLE4 C9orf85 BICD2 GNAQ SPIN1 OSTF1 AUH NMRK1 KIF27 ZNF484 IPPK GOLM1 SPTLC1 QNG1 CTSL IDNK TLE1 CARD19 C9orf40 GCNT1 S1PR3 CEMIP2 WNK2 CARNMT1 FAM120AOS NAA35 CKS2 ANXA1 ABHD17B CEP78 RFK ZFAND5 ROR2 GKAP1 FRMD3 PTPDC1 FGD3 NFIL3 RMI1 CDK20 HNRNPK PSAT1 PHF2 SEMA4D
Column: ADVS-12-2501734-s002.pdf-100-ENSG00000165072

Genes (60): XPA ZNF782 TMEM38B FSD1L CAVIN4 RNF20 TGFBR1 KLF4 TBC1D2 NANS STX17 RAD23B SLC44A1 CDC14B SLC71A2 CCDC180 ZNF367 ANP32B TMOD1 PRXL2C ZNF462 ELP1 CTSV HABP4 ABITRAM NIPSNAP3B AOPEP PTPN3 MSANTD3 SLC35D2 TRMO TDRD7 ABCA1 TXN ALG2 FKTN MRPL50 ERP44 ANKS6 NR4A3 FANCC GABBR2 TMEFF1 EPB41L4B PGAP4 ERCC6L2 TSTD2 SEC61B SMC2 NIPSNAP3A TRIM14 ZNF189 ZNF510 CORO2A TMEM245 NCBP1 INVS CTNNAL1 PTCH1 TEX10
Column: ADVS-12-2501734-s002.pdf-101-ENSG00000175787

Genes (58): ZBTB26 PSMD5 INIP STOM ZBTB6 PTGR1 C9orf43 ALAD PRPF4 DAB2IP ASTN2 CDC26 ZNF483 SLC31A2 PDCL KIAA1958 RAB14 WHRN FKBP15 GSN MEGF9 B3GALT9 C5 COL27A1 TRIM32 TTLL11 HDHD3 FBXW2 PTBP3 HSDL2 TMEM268 TNFSF15 RBM18 ATP6V1G1 PHF19 ZFP37 RC3H2 ZNF618 TRAF1 TNC DNAJC25 WDR31 ECPAS SUSD1 NDUFA8 PAPPA KIF12 SNX30 UGCG RABGAP1 SLC31A1 CDK5RAP2 RGS3 MRRF AKNA CNTRL PTGS1 POLE3
Column: ADVS-12-2501734-s002.pdf-102-ENSG00000198121

Genes (56): GOLGA1 MVB12B LRSAM1 BBLN SLC25A25 PTRH1 RABEPK DPM2 GARNL3 RALGPS1 PTGES2 NIBAN2 SPTAN1 PIP5KL1 NR6A1 PPP6C SLC27A4 NAIF1 RPL35 GOLGA2 NEK6 LMX1B FPGS COQ4 LCN2 ZBTB43 CERCAM DYNC2I2 ST6GALNAC6 HSPA5 GAPVD1 EEIG1 RPL12 DNM1 DENND1A ODF2 GLE1 ZBTB34 PSMB7 URM1 ST6GALNAC4 ENG ARPC5L AK1 TOR2A CIZ1 SCAI STXBP1 MAPKAP1 OLFML2A SLC2A8 CDK9 SWI5 ZNF79 PBX3 TRUB2
Column: ADVS-12-2501734-s002.pdf-103-ENSG00000165209

Genes (62): TSC1 SURF6 PTPA SH3GLB2 RALGDS FNBP1 TTF1 DDX31 NUP214 USP20 ENDOG FIBCD1 DOLPP1 SLC2A6 EXOSC2 GPR107 NUP188 ZER1 CRAT PKN3 SURF2 KYAT1 ASS1 TOR1B TOR1A BRD3 ASB6 DOLK RXRA ABL1 AK8 GTF3C4 AIF1L VAV2 MED22 RAPGEF1 STKLD1 SURF4 SURF1 TBC1D13 ZDHHC12 ADAMTS13 UCK1 POMT1 MED27 BRD3OS LRRC8A WDR5 GTF3C5 C9orf78 FUBP3 REXO4 MIGA2 NCS1 SPACA9 FAM78A RPL7A SETX CACFD1 IER5L SPOUT1 NTMT1
Column: ADVS-12-2501734-s002.pdf-104-ENSG00000119335

Genes (59): PPP1R26 DNLZ INPP5E SSNA1 PIERCE1 DIPK1B CYSRT1 TMEM203 PNPLA7 SAPCD2 PAXX CAMSAP1 NPDC1 EGFL7 RABL6 NACC2 ABCA2 NRARP ANAPC2 MAMDC4 AJM1 ZMYND19 GPSM1 RNF208 CIMIP2A EXD3 MRPS2 ENTR1 NSMF PMPCA ARRDC1 QSOX2 TMEM141 UAP1L1 SNAPC4 TRAF2 AGPAT2 CARD9 UBAC1 MRPL41 DPH7 CCDC183 ENTPD2 SEC16A C8G TUBB4B NELFB PHPT1 TOR4A TPRN DPP7 MAN1B1 NDOR1 NOXA1 EDF1 FBXW5 NOTCH1 TMEM250 GRIN1
Column: ADVS-12-2501734-s002.pdf-105-ENSG00000225361

Genes (58): OPTN VIM RSU1 ASB13 PRPF18 TASOR2 USP6NL NMT2 FBH1 PFKP LARP4B ARL5B UPF2 IDI1 DHTKD1 GTPBP4 TAF3 CELF2 PHYH FRMD4A KLF6 STAM HSPA14 BEND7 KIN CAMK1D NEBL NSUN6 HACD1 FAM171A1 FAM107B DCLRE1C PTER NET1 EHMT1 ANKRD16 SUV39H2 RPP38 ZMYND11 NUDT5 TRDMT1 WDR37 RBM17 SEPHS1 SKIDA1 GDI2 IL15RA DIP2C PROSER2 SFMBT2 SEC61A2 MINDY3 MCM10 PFKFB3 CDC123 ATP5F1C ACBD7 PITRM1
Column: ADVS-12-2501734-s002.pdf-106-ENSG00000203993

Genes (53): RASSF4 ZNF239 KIF5B MASTL DNAJC1 HNRNPF ZNF248 ABI1 MARCHF8 PDSS1 GPR158 NRP1 BMS1 PRTFDC1 COMMD3 ZNF25 MPP7 ITGB1 THNSL1 ZNF485 ZFAND4 ZNF32 WASHC2C ZNF438 PIP4K2A ARHGAP12 OTUD1 CSGALNACT2 ZNF487 JCAD PARD3 MTPAP CCDC7 FZD8 EPC1 WAC RAB18 ZEB1 ZNF33B ZNF22 YME1L1 MSRB2 CUL2 SVIL MAP3K8 ACBD5 CREM BMI1 ARHGAP21 ZNF33A ANKRD26 CCNY ZNF37A
Column: ADVS-12-2501734-s002.pdf-107-ENSG00000078403

Genes (51): MACROH2A2 REEP3 HERC4 TYSND1 CCAR1 HKDC1 TFAM BICC1 ADO ASAH2B HK1 CSTF2T SLC25A16 ZWINT PARG MAPK8 SGMS1 RUFY2 ASAH2 AIFM2 DKK1 SUPV3L1 UBE2D1 STOX1 DDX21 TSPAN15 WASHC2A IPMK CCDC6 ERCC6 VPS26A FAM241B DDX50 SLC16A9 CISD1 TET1 AGAP9 AGAP6 SIRT1 JMJD1C TIMM23B CDK1 HNRNPH3 SAR1A PBLD DNA2 NRBF2 MYPN COL13A1 KIFBP RTKN2
Column: ADVS-12-2501734-s002.pdf-108-ENSG00000150165

Genes (47): EIF4EBP2 AP3M1 FAM149B1 SAMD8 VCL MICU1 PSAP PPIF ZMIZ1 ANXA7 VSIR MSS51 CHCHD1 PPP3CB PLAU NUDT13 USP54 DLG5 DDIT4 ZSWIM8 ASCC1 KAT6B MRPS16 SEC24C PCBD1 CHST3 ANAPC16 ZCCHC24 SPOCK2 POLR3A RPS24 VDAC2 SLC29A3 POFUT4 ZNF503 LRRC20 DNAJB12 EIF5AL1 ECD NDST2 SGPL1 DNAJC9 P4HA1 MCU CAMK2G COMTD1 ADK
Column: ADVS-12-2501734-s002.pdf-109-ENSG00000180817

Genes (55): SORBS1 ACTA2 ANXA11 ATAD1 FAS PPP1R3C CPEB3 PDLIM1 FGFBP3 NUTM2D PANK1 MARCHF5 PRXL2A MYOF FRA10AC1 SHLD2 NOC3L HELLS TBC1D12 STAMBPL1 RNLS TNKS2 MINPP1 IFIT3 EXOC6 TMEM254 SLC35G1 ADIRF KIF11 CEP55 GLUD1 ENTPD1 CCSER2 GHITM BMPR1A IFIT5 PCGF5 HHEX RPP30 PLCE1 IFIT2 IDE ANKRD1 ALDH18A1 WAPL TSPAN14 KIF20B PTEN PAPSS2 KLLN HTR7 HECTD2 TCTN3 BTAF1 LIPA
Column: ADVS-12-2501734-s002.pdf-110-ENSG00000272447

Genes (62): NPM3 PAX2 SEC31B OGA HPS1 ZNF518A PSD ARMH3 DPCD UBTD1 CWF19L1 R3HCC1L PDZD7 ARHGAP19 NDUFB8 SFXN3 GBF1 MRPL43 ZFYVE27 PGAM1 FRAT1 GOT1 HPS6 ELOVL3 CUTC KCNIP2 TM9SF3 TWNK SEMA4G MORN4 DNMBP SLF2 MMS19 RRP12 PI4K2A ZDHHC16 MARVELD1 COX15 HIF1AN BTRC CCNJ SLC25A28 ERLIN1 KAZALD1 LCOR NOLC1 NFKB2 FBXL15 PPRC1 LBX1 CHUK FRAT2 LZTS2 BLOC1S2 FBXW4 SCD LDB1 POLL ENTPD7 EXOSC1 AVPI1 ABCC2
Column: ADVS-12-2501734-s002.pdf-111-ENSG00000226688

Genes (63): AFAP1L2 XPNPEP1 ATP5MK SHTN1 DENND10 ADD3 COL17A1 NT5C2 TIAL1 ATE1 SHOC2 GPAM SFXN4 ZDHHC6 STN1 MCMBP BORCS7 DCLRE1A RAB11FIP2 SEC23IP CASP7 ITPRIP PCGF6 HSPA12A CNNM2 TCF7L2 FHIP2A SFR1 GSTO1 PDZD8 NHLRC2 CCDC186 GRK5 WBP1L INPP5F PDCD11 SMC3 TRIM8 TRUB1 WDR11 EIF3A CACUL1 DUSP5 MXI1 ATRNL1 PRDX3 VTI1A FAM204A ACTR1A RGS10 SLK BAG3 SMNDC1 TAF5 SUFU SLC68A1 NANOS1 ARL3 PDCD4 SFXN2 ABLIM1 BBIP1 ADRB1
Column: ADVS-12-2501734-s002.pdf-112-ENSG00000107874

Genes (63): EEF1AKMT2 PGGHG ANO9 MKI67 UROS RNH1 TUBGCP2 BET1L FUOM PPP2R2D ACADSB FAM24B EDRF1 SCART1 MTG1 LMNTD2 CUZD1 CHST15 HRAS BNIP3 DHX32 KNDC1 INPP5A ABRAXAS2 C10orf143 IFITM2 IFITM3 DRD4 DOCK1 SIGIRR PTDSS2 PLEKHA1 GLRX3 FAM53B CTBP2 B4GALNT4 CYP2E1 MGMT PSMD13 BUB3 ZRANB1 ECHS1 TACC2 OAT SIRT3 C10orf88 PSTK ZNF511 PHRF1 IKZF5 ADAM8 PKP3 PAOX LRRC27 STK32C LRRC56 RASSF7 LHPP PTPRE PWWP2B IRF7 RIC8A BCCIP
Column: ADVS-12-2501734-s002.pdf-113-ENSG00000107672

Genes (59): DNHD1 CD151 TRIM3 EPS8L2 OSBPL5 TRIM66 ILK TRIM5 STIM1 SLC67A1 ZNF214 PNPLA2 CHID1 GATD1 PHLDA2 RHOG TSPAN4 TRIM21 TPP1 FHIP1B RRM1 APBB1 PPFIBP2 DCHS1 CRACR2B NUP98 TOLLIP DUSP8 BRSK2 MOB2 AP2A2 TAF10 TALDO1 RRP8 CD81 POLR2L TSSC4 DENND2B MRPL23 SLC25A22 ARFIP2 MRPL17 ZNF195 PIDD1 RPLP2 TIMM10B CHRNA10 TMEM80 ZNF215 SMPD1 NAP1L4 EIF3F CYB5R2 CTSD TRIM68 PGAP2 RPL27A CARS1 IGF2
Column: ADVS-12-2501734-s002.pdf-114-ENSG00000177030

Genes (54): E2F8 LUZP2 WEE1 CTR9 UEVLD FANCF GALNT18 ZDHHC13 BTBD10 HPS5 C11orf58 PRMT3 AMPD3 SAAL1 TPH1 HTATIP2 SVIP SERGEF TEAD1 GTF2H1 SWAP70 SPTY2D1 USP47 SAA1 EIF4G2 ADM CYP2R1 TMEM41B IPO7 MICAL2 NUCB2 LDHA COPB1 SBF2 PSMA1 DENND5A DKK3 ZNF143 RRAS2 FAR1 PARVA NAV2 NCR3LG1 ZBED5 TMEM9B NRIP3 TSG101 RNF141 KCNJ11 MISFA PIK3C2A BMAL1 PDE3B RPS13
Column: ADVS-12-2501734-s002.pdf-115-ENSG00000166452

Genes (56): WT1 ARL14EP EIF3M ALKBH3 ACCS PRR5L FBXO3 SLC35C1 CSTF3 HIPK3 LDLRAD3 QSER1 TRIM44 MAPK8IP1 APIP PEX16 PRDM11 LGR4 API5 PRRG4 TSPAN18 FREY1 ELP4 ABTB2 RCN1 MPPED2 FJX1 TTC17 IFTAP KIF18A CAPRIN1 CD44 EXT2 HSD17B12 TCP11L1 PHF21A PDHX CCDC73 C11orf91 BDNF CRY2 TRAF6 DGKZ PAX6 DNAJC24 CD59 LIN7C COMMD9 DEPDC7 CD82 NAT10 IMMP1L KIAA1549L METTL15 LARGE2 CAT
Column: ADVS-12-2501734-s002.pdf-116-ENSG00000109881

Genes (56): PTPMT1 SLC39A13 ACP2 OSBP TIMM10 TMEM109 SELENOH TMX2 DDB1 CHRM4 MADD CELF1 CKAP5 STX3 UBE2L6 ZFP91 NR1H3 RTN4RL2 AGBL2 SLC15A3 RAPSN CCDC86 LPXN CLP1 FNBP4 CTNND1 FAM111B DTX4 TMEM132A NDUFS3 MTCH2 LRP4 NUP160 MRPL16 VPS37C ZNF408 SSRP1 CNOT12 DDB2 PATL1 ARHGAP1 ATG13 PSMC3 CNTF CSTPP1 AMBRA1 KBTBD4 ARFGAP2 MED19 PTPRJ PACSIN3 FAM111A PRPF19 ZDHHC5 SLC43A1 HARBI1
Column: ADVS-12-2501734-s002.pdf-117-ENSG00000110492

Genes (63): MACROD1 TMEM216 AHNAK BEST1 PLCB3 HNRNPUL2 PPP1R14B CPSF7 DNAJC4 TMEM258 VEGFB COX8A DAGLA UBXN1 TUT1 FADS2 POLR2G INTS5 FADS1 GANAB B3GAT3 SDHAF2 MTA2 FEN1 RAB3IL1 CYB561A3 TRPT1 ATL3 ROM1 BSCL2 SLC3A2 BAD NAA40 NUDT22 PLAAT3 TTC9C FTH1 RCOR2 LBHD1 OTUB1 WDR74 FADS3 STIP1 NXF1 MARK2 SYT7 EML3 ASRGL1 INCENP TMEM179B TAF6L CSKMT RTN3 STX5 UQCC3 FKBP2 ZBTB3 ZFTA TMEM138 SPINDOC TMEM223 FERMT3 MYRF
Column: ADVS-12-2501734-s002.pdf-118-ENSG00000149476

Genes (62): SAC3D1 ATG2A FAU PCNX3 FRMD8 ARL2 EHD1 TIGD3 EHBP1L1 KLC2 MAP3K11 SCYL1 C11orf68 ZFPL1 FOSL1 FAM89B CCDC88B BATF2 SYVN1 CFL1 LTBP3 CDCA5 PYGM TRMT112 POLA2 CATSPERH ESRRA CCDC85B RAB1B DPF2 SNX15 SIPA1 EIF1AD SF1 PACS1 DRAP1 RPS6KA4 KAT5 PRDX5 CDC42BPG SF3B2 CDC42EP2 TM7SF2 MAP4K2 RELA VPS51 ZNHIT2 SNX32 ZNRD2 CAPN1 BANF1 FIBP AP5B1 RASGRP2 MEN1 RNASEH2C SLC25A45 MRPL49 SART1 MUS81 EFEMP2 PPP2R5B
Column: ADVS-12-2501734-s002.pdf-119-ENSG00000173264

Genes (62): PPP1CA PELI3 PITPNM1 NDUFS8 RCE1 CTSF C11orf24 B4GAT1 TMEM151A MYEOV RBM14 BBS1 SYT12 PC PPP6R3 RIN1 RPS6KB2 BRMS1 TOP6BL CDK2AP2 TESMIN TPCN2 YIF1A CARNS1 ZDHHC24 KDM2A SPTBN2 ALDH3B1 TCIRG1 MRPL21 CLCF1 RBM4 RAD9A POLD4 CNIH2 IGHMBP2 NUDT8 MRPL11 PTPRCAP GSTP1 DPP3 CCS UNC93B1 CCND1 AIP ANKRD13D LTO1 TMEM134 SLC29A2 GRK2 CHKA CPT1A KMT5B CORO1B GAL RBM4B FADD LRP5 SSH3 RHOD NDUFV1 LRFN4
Column: ADVS-12-2501734-s002.pdf-120-ENSG00000254452

Genes (56): KLHL35 MRPL48 PGM2L1 POLD3 UVRAG RPS3 ATG16L2 THAP12 XNDC1N PAAF1 UCP3 MYO7A NUMA1 RAB6A SPCS2 TSKU COA4 GDPD5 LAMTOR1 CTTN P2RY2 SERPINH1 NADSYN1 ANAPC15 ARRB1 ACER3 ARAP1 LIPT2 RNF121 PPME1 PPFIA1 XRRA1 SHANK2 P2RY6 P4HA3 CLNS1A UCP2 STARD10 C2CD3 RNF169 INPPL1 DHCR7 ARHGEF17 EMSY CLPB PLEKHB1 NEU3 FCHSD2 PAK1 LRRC51 RELT CAPN5 GVQW3 FAM168A DGAT2 IL18BP
Column: ADVS-12-2501734-s002.pdf-121-ENSG00000254721

Genes (56): PICALM RSF1 SYTL2 KCTD21 CEP126 TMEM126A ME3 CCDC90B FZD4 RAB30 MTMR2 CHORDC1 TMEM135 FAM181B PCF11 CEP295 ANKRD49 JRKL KCTD14 GAB2 CCDC81 EED MED17 ALG8 FUT4 CTSC TMEM126B KDM4D CWC15 CREBZF NDUFC2 USP35 INTS4 NARS2 AMOTL1 DLG2 CCDC82 PRSS23 FAM76B ANKRD42 ARHGAP42 CEP57 MRE11 BKGD SMCO4 RAB38 AAMDC TAF1D HIKESHI PRCP PANX1 YAP1 DDIAS MAML2 SLC36A4 ENDOD1
Column: ADVS-12-2501734-s002.pdf-122-ENSG00000178301

Genes (64): PDGFD CUL5 ZPR1 TIMM8B C11orf71 SDHD RNF214 EXPH5 DIXDC1 IL18 NNMT KMT2A TTC12 ZC3H12C ALG9 TAGLN DLAT TMEM123 REXO2 PAFAH1B2 GUCY1A2 FDX1 DDX10 DCUN1D5 TMEM25 USP28 ZW10 C11orf65 CWF19L2 ALKBH8 BACE1 KBTBD3 BIRC2 FDXACB1 CASP4 ELMOD1 RDX ATM MSANTD4 SLC35F2 SIK3 SIDT2 PPP2R1B TMPRSS5 CEP164 PCSK7 MMP3 ACAT1 UBE4A DYNC2H1 BUD13 MPZL3 CFAP68 MMP1 PIH1D2 NPAT BIRC3 AASDHPPT NKAPD1 SIK2 ATP5MG PTS RBM7 POGLUT3
Column: ADVS-12-2501734-s002.pdf-123-ENSG00000254422

Genes (59): TLCD5 DPAGT1 FEZ1 SRPRA DRC12 FYRD1 VPS11 HYOU1 SC5D ROBO4 SPA17 NRGN TRAPPC4 H2AX OAF C2CD2L ETS1 ARCN1 HMBS STT3A ARHGEF12 TIRAP DCPS NLRX1 ABCG4 HSPA8 RNF26 SORL1 BCL9L RPS25 EI24 CDON CCDC15 UBASH3B FOXRED1 NECTIN1 CHEK1 PUS3 PHLDB1 CBL HINFP ESAM ROBO3 CENATAC ZNF202 MCAM TMEM218 SIRAL1 DDX6 USP2 SIAE SLC37A4 HYLS1 TBCEL MSANTD2 SLC37A2 JHY RPUSD4 ST3GAL4
Column: ADVS-12-2501734-s002.pdf-124-ENSG00000118096

Genes (57): GNB3 CHD4 ACAD8 B4GALNT3 LRRC23 FERRY3 GAPDH ADIPOR2 VPS26B TEAD4 MRPL51 ING4 RHNO1 USP5 CCDC77 NCAPD3 RAD52 CCND2 ARHGAP32 NOP2 FKBP4 SNX19 KDM5A WNT5B P3H3 RAD51AP1 NFRKB FBXL14 TAPBPL VAMP1 ITFG2 ERC1 ZBTB44 THYN1 LTBR SPSB2 TNFRSF1A WNK1 APLP2 MLF2 TSPAN9 TPI1 FOXM1 CRACR2A CD9 PARP11 TIGAR CDCA3 TULP3 LAG3 ZNF384 DYRK4 PTMS NDUFA9 PRDM10 COPS7A NCAPD2
Column: ADVS-12-2501734-s002.pdf-125-ENSG00000174370

Genes (51): APOLD1 BORCS5 GABARAPL1 KLRC2 ATN1 PEX5 C1RL PTPRO LPCAT3 PHC1 LRP6 DUSP16 CDKN1B M6PR GPRC5A PHB2 GPR19 ATF7IP KLRC3 PLBD1 MGST1 WBP11 EMG1 STRAP NECAP1 C12orf57 C12orf60 H4C16 DDX47 FAM234B ARHGDIB FOXJ2 MANSC1 CREBL2 ETV6 HEBP1 MAGOHB CLEC2D H2AJ C1S STYK1 CLEC4E PRR4 SMIM10L1 EMP1 CLSTN3 CD163L1 DERA RIMKLB EPS8 YBX3
Column: ADVS-12-2501734-s002.pdf-126-ENSG00000111674

Genes (55): BHLHE41 C2CD5 INTS13 RECQL CCDC91 TWF1 GXYLT1 ITPR2 KIF21A IRAK4 KLHL42 ETFRF1 AMN1 ERGIC2 YARS2 PRICKLE1 ALG10 RASSF8 CAPRIN2 STK38L CPNE8 NELL2 ETFBKMT LDHB FGD4 ZCRB1 BCAT1 CMAS SLC2A13 MRPS35 PKP2 TM7SF3 BMAL2 SINHCAF TMEM117 YAF2 PYROXD1 DNM1L DDX11 PPHLN1 ANO6 REP15 MED21 PUS7L BICD1 AEBP2 GOLT1B KRAS PPFIBP1 FGFR1OP2 RESF1 ALG10B IPO8 ETNK1 DENND5B
Column: ADVS-12-2501734-s002.pdf-127-ENSG00000052126

Genes (58): ADCY6 KCNH3 SLC48A1 ARF3 POU6F1 PFKM RHEBL1 NCKAP5L RPAP3 DDN DAZAP2 RND1 SCAF11 SMARCD1 LARP4 BCDIN3D VDR FKBP11 TMEM106C SLC38A1 LMBR1L ZNF641 DIP2B SENP1 LETMD1 CACNB3 LIMA1 TUBA1B ASIC1 TUBA1A ASB8 TFCP2 PRPF40B ATF1 TUBA1C SPATS2 KMT2D TMBIM6 FMNL3 PRKAG1 CCNT1 SLC11A2 KANSL2 MCRS1 RAPGEF3 CERS5 CSRNP2 HDAC7 TROAP CCDC184 DDX23 AMIGO2 DNAJC22 C1QL4 COX14 SLC38A2 RACGAP1 WNT10B
Column: ADVS-12-2501734-s002.pdf-128-ENSG00000189079

Genes (55): HOXC8 ATF7 KRT86 ATG101 PRR13 ITGA5 HOXC6 ITGA7 HNRNPA1 GDF11 CSAD RAB5B DNAJC14 GALNT6 TAMALIN PMEL PYM1 PCBP2 NR4A1 AAAS IGFBP6 CBX5 EIF4B KRT80 DGKA KRT8 CDK2 HOXC10 SP1 ATP5MC2 SLC61A1 HOXC9 ORMDL2 PFDN5 MYG1 HOXC13 CD63 SMUG1 SARNP TARBP2 RARG ZNF385A TNS2 CALCOCO1 ACVR1B KRT18 COPZ1 KRT7 ZNF740 ESPL1 BLOC1S1 SUOX SPRYD3 ATF7-NPFF MAP3K12
Column: ADVS-12-2501734-s002.pdf-129-ENSG00000170545

Genes (60): PRIM1 ATP23 DTX3 STAT6 MYL6B HSD17B6 ATP5F1B STAT2 COXFA4L2 B4GALNT1 R3HDM2 AGAP2 EEF1AKMT3 ARHGEF25 MON2 DCTN2 TSFM PIP4K2C CS RPS26 PA2G4 LRP1 PAN2 CYP27B1 DDIT3 RBMS2 ZBTB39 NEMP1 MARS1 NACA SHMT2 LRIG3 NXPH4 NABP2 ANKRD52 BAZ2A OS9 CDK4 ZC3H10 COQ10A TSPAN31 MARCHF9 RPL41 PTGES3 TIMELESS USP15 NAB2 SMARCC2 MBD6 SLC16A7 RNF41 GLS2 CNPY2 ESYT1 SPRYD4 CTDSP2 ERBB3 STAC3 METTL1 MYL6
Column: ADVS-12-2501734-s002.pdf-130-ENSG00000123411

Genes (59): MSRB3 FAABTP TBK1 LLPH THAP2 METTL25 LEMD3 XPOT KICS2 CEP290 IRAK3 HMGA2 BBS10 KITLG PHLDA1 CAND1 GNS BEST3 RAB3IP KRR1 RLIG1 CSRP2 MDM2 NAP1L1 CAPS2 CNOT2 SLC35E3 LRRIQ1 TBC1D15 TMBIM4 YEATS4 NUP107 ZDHHC17 ATXN7L3B ZFC3H1 GLIPR1 CPSF6 RASSF3 RAP1B FRS2 PPP1R12A E2F7 OSBPL8 PAWR CCT2 GRIP1 HELB DPY19L2 NAV3 LIN7A SAXO6 SRGAP1 TMTC3 TMTC2 RAB21 CCDC59 DYRK2 DUSP6 RXYLT1
Column: ADVS-12-2501734-s002.pdf-131-ENSG00000111110

Genes (52): TDG CHST11 EEA1 NOPCHAP1 BLTP3B ATP2B1 NUDT4 SCYL2 LTA4H ACTR6 VEZT MRPL42 UTP20 SNRPF HCFC2 HAL METAP2 FGD6 TMPO NDUFA12 APAF1 SLC41A2 NTN4 EID3 GAS2L3 GALNT4 CRADD DEPDC4 TMCC3 ELK3 CDK17 WASHC3 DRAM1 SOCS2 NFYB CHPT1 PARPBP UQCC6 TXNRD1 NT5DC3 HSP90B1 PMCH UBE2N NUP37 GNPTAB ARL1 NEDD1 IKBIP BTG1 CEP83 NR2C1 SLC25A3
Column: ADVS-12-2501734-s002.pdf-132-ENSG00000139323

Genes (66): USP30 DDX54 GLTP FAM216A VPS29 CRY1 TCTN1 TRAFD1 UNG MTERF2 TPCN1 FICD SDSL PTPN11 GIT2 ALDH2 ANKRD13A TCHP SSH1 PWP1 MAPKAPK5 UBE3B PRDM4 BRAP NAA25 DRC10 ALKBH2 ERP29 RBM19 HECTD4 CORO1C PHETA1 NUAK1 TMEM263 CKAP4 ANAPC7 MVK FAM222A ATXN2 RPL6 PPP1CC C12orf75 RAD9B ACAD10 SART3 GPN3 PLBD2 SH2B3 RIC8B APPL2 ARPC3 ISCU TCP11L2 OAS3 POLR3B IFT81 TMEM116 ATP2A2 SLC8B1 WASHC4 KCTD10 MMAB ACACB PPTC7 RITA1 C12orf76
Column: ADVS-12-2501734-s002.pdf-133-ENSG00000136010

Genes (60): KSR2 ACADS HCAR1 OGFOD2 PXN SIRT4 UNC119B VPS37B CLIP1 RAB35 CIT TRIAP1 BICDL1 SUDS3 DENR DIABLO SRSF9 SPPL3 VPS33A RHOF RPLP0 FBXW8 CFAP251 PEBP1 RNF34 KDM2B GCN1 ZCCHC8 PSMD9 MLEC RSRC2 POP5 RFC5 TESC HIP1R ARL6IP4 DYNLL1 BCL7A WSB2 RNF10 SPRING1 PRKAB1 GATC COX6A1 MLXIP FBXO21 KNTC1 COQ5 P2RX4 ANAPC5 B3GNT4 CAMKK2 SETD1B TAOK3 ABCB9 C12orf43 RNFT2 TMEM120B VSIG10 CCDC62
Column: ADVS-12-2501734-s002.pdf-134-ENSG00000123066

Genes (60): NOC4L PSPC1 ZNF10 DHX37 ZNF268 RAN SAP18 SKA3 ZNF26 PUS1 CCDC92 MPHOSPH9 SCARB1 EEF1AKMT1 MMP17 ZNF605 SLC15A4 UBC RILPL1 IFT88 SFSWAP PGAM5 TCTN2 CDK2AP1 LATS2 STX2 MPHOSPH8 MRPL57 BRI3BP CHFR POLE GJA3 XPO4 CRYL1 ANKLE2 GTF2H3 ZMYM2 SBNO1 TMED2 ZNF891 ULK1 SNRNP35 NCOR2 ATP6V0A2 DDX51 GALNT9 PXMP2 ZNF140 AACS ZMYM5 GOLGA3 RILPL2 EP400 ZNF664 ZNF84 EIF2B1 DDX55 MTRFR FBRSL1 KMT5A
Column: ADVS-12-2501734-s002.pdf-135-ENSG00000090975

Paper: PMC12079334 (part 2 of 4)
